Paper: PMC12150795
Gene lists read by software from the paper's tables and supplementary files (Rummagene). Names were converted to human gene symbols, whatever the organism studied; row order is not kept.

Column: v1.xml-Table_2-Gene_Name
Genes (6): FABP3, FABP4, HEBP2, IGFBP1, MB, TMSB4X
